Paper: PMC12066624
Source: Rummagene, which extracts columns of genes from supplementary tables. Genes are given as human symbols even where the study used another organism, and not in the table's order.

Column: fcell-13-1539678.nxml-TABLE_1-Type
Genes (8): ALKBH5, FTO, IGF2BP2, IGF2BP3, METTL14, METTL3, VIRMA, YTHDC2

Column: fcell-13-1539678.nxml-TABLE_1-Regulator
Genes (15): ALKBH5, CTNNB1, E2F1, HDGF, IGF2BP2, IGF2BP3, METTL3, MMP13, MMP2, P2RX6, SOX2, SPRED2, VEGFA, YTHDF3, ZEB1
